Gene lists read by software from the paper's tables and supplementary files (Rummagene). Names were converted to human gene symbols, whatever the organism studied; row order is not kept.

Genes (46): PIK3R2, STAB2, ADAMTS8, S100A14, ZFPM2, CDK14, ITGB6, ITGAM, CXCL10, CCL11, PTPRC, ARAP2, IL10RA, CASP8, CCL21, EPN3, TWIST1, FGL2, CXCR3, SERPINA1, CCL5, EGLN3, HLA-DPB1, CHAD, GIMAP4, MFAP4, ITGB7, CHRDL1, ALOX5, C3, CFP, PRF1, TBX4, CST7, ADD1, FGFR4, PDCL3, PLA2G10, IBSP, CSF2RB, RPS6KB1, STAT1, TCF3, PRKCB, HSP90B1, SPHK2
Column: pone.0306525.s001.pdf-0-FOXC2

Genes (47): CYB561, VIT, COL1A1, TMEM100, CCR2, VEGFD, FASLG, MRPS5, PIK3CD, SMAD2, CDC42, AKT1, MAPK1, TPSB2, IL1B, MAP2K2, IL18, CEACAM6, AGRN, RPS6KB2, HAPLN1, HKDC1, KRT7, SPARCL1, GIMAP6, PEBP4, COMP, VAMP8, TNF, CHI3L1, RAC2, MET, MUC1, AAMP, FGF2, WARS1, SAMSN1, KRAS, SLC44A4, GTF2I, RBM47, MTA1, CXCL17, ITM2A, ADAMTS12, MAPK3, TBX1
Column: pone.0306525.s001.pdf-1-ADAM15

Genes (47): SF3A3, TEK, CCL8, PPL, MRC1, C3AR1, GLYR1, ITGB2, TNS1, SLPI, SSTR2, ACTG2, SLC12A6, LAMB3, PLA2G2D, PTGDS, ANGPT1, PLXNC1, IL33R, CD82, MYC, TNFSF10, ITGA3, GZMK, CCL7, PPP2CB, SRGN, ANG, EDC3, CTSH, VEZF1, MYH11, ITGA8, PIK3CG, COL4A1, ELOB, CYBB, IL1A, SET, AHNAK, GDF5, CAV1, CCBE1, FBLN5, KRT19, OLFML2B, CSPG4
Column: pone.0306525.s001.pdf-2-INHBE

Genes (46): KRT14, PTPRB, NOL7, ROCK2, RB1, PCOLCE, ICAM1, EIF2AK3, TFPI2, NCAM1, CXCL11, MMP9, EPHB3, PIK3R5, ADAM28, BMPR1B, SPARC, RRAS, IFNG, CYP1B1, EVI2A, CUL1, NME4, PTPRM, EDN1, PDPN, CNOT10, JCAD, AKAP12, PTK2B, BNC2, NAA15, SERPING1, ILK, SCNN1A, C1S, USP39, SERPINH1, BAD, GJA5, EPAS1, SEMA3E, FSTL1, ERCC3, ACVRL1, TYMP
Column: pone.0306525.s001.pdf-3-COL1A2

Genes (47): HSPG2, WIPF1, RORB, CTSL, LY96, IL6, ADM2, HOXA5, HK3, CXADR, DHX16, FLI1, ZFYVE16, HEG1, BGN, CXCL13, CLEC2B, JUN, VAV2, NFKB1, ITGA1, COG7, DPYSL3, SNAI3, PLCG2, TJP3, PDGFC, VCAM1, PPP1R16B, LAMC2, MMP13, RBPJ, COL3A1, SV2B, BRMS1, CLDN3, COL5A2, NUBP1, PECAM1, COL4A2, TGFBR2, IL15, SP1, TNFSF12, KDM1A, LAMC1, EMCN
Column: pone.0306525.s001.pdf-4-STAB1

Genes (47): MYO1D, GPATCH3, ITGA6, LTBP4, ID2, HDAC3, PLXDC1, AP1M2, PTX3, OAS1, PROK2, NRXN3, NRXN1, HSPB1, CALCRL, PTK6, PPP2R1A, VAV3, CD36, EGFR, NR3C1, ITGB1, RGCC, TNXB, IL13RA2, ITGA2, TNFRSF1A, SPDEF, ABI3BP, CAVIN1, WNT5B, RBL1, MISP, ITGB3, ATP5IF1, MTMR14, CDH2, COL18A1, TLK2, SYK, ITGB4, SYNE1, FREM2, ZC3H14, RBX1, PYCARD, HOXB13
Column: pone.0306525.s001.pdf-5-TMPRSS6

Genes (21): MYLK, GDF15, RAMP2, SNAI1, VWA2, PROM1, SRF, RUNX1, THY1, FGFR1, PMP22, EPHA1, RTN4, VWA1, ITGA11, ESRP1, CREBBP, SLIT2, CD46, FBP1, TJP2
Column: pone.0306525.s001.pdf-6-CTSK

Genes (48): CASP8, CCL5, ITGB7, PIK3R2, ITGAM, PLA2G10, IBSP, CXCR3, SERPINA1, ARAP2, MFAP4, CHRDL1, EGLN3, EPN3, IL10RA, ITGB6, FGFR4, FGL2, TCF3, CCR2, CSF2RB, PDCL3, CFP, CCL11, ZFPM2, CXCL10, CHAD, CDK14, PRF1, HLA-DPB1, ADAM15, PTPRC, ADAMTS8, PRKCB, STAB2, HSP90B1, CCL21, C3, TBX4, S100A14, TWIST1, SPHK2, STAT1, ADD1, GIMAP4, RPS6KB1, ALOX5, CST7
Column: pone.0306525.s002.pdf-0-FOXC2

Genes (49): MAPK1, COMP, PIK3CD, CXCL17, ANG, MUC1, KRT7, IL1B, RBM47, CDC42, RAC2, AAMP, VIT, MAPK3, TPSB2, AGRN, PEBP4, MAP2K2, RPS6KB2, MTA1, SMAD2, FGF2, HKDC1, ITM2A, IL18, TMEM100, WARS1, SAMSN1, CEACAM6, TBX1, VEGFD, AKT1, SLC44A4, CHI3L1, MRPS5, FASLG, KRAS, SPARCL1, VAMP8, COL1A1, INHBE, PPL, GZMK, GTF2I, HAPLN1, MET, ADAMTS12, CYB561, GIMAP6
Column: pone.0306525.s002.pdf-1-TNF

Genes (49): OLFML2B, ANGPT1, SET, SF3A3, TNS1, COL4A1, VEZF1, SSTR2, PIK3CG, MMP9, GDF5, IL1A, PLA2G2D, CD82, GLYR1, ITGB2, CAV1, EDC3, ITGA8, CSPG4, C3AR1, AHNAK, ELOB, CCBE1, MYH11, CCL7, LAMB3, FBLN5, EIF2AK3, KRT19, IL33R, COL1A2, TNFSF10, SLC12A6, MYC, CTSH, CCL8, CYBB, PLXNC1, PTK2B, SLPI, ACTG2, MRC1, PPP2CB, TEK, EPHB3, TFPI2, SRGN, PTGDS
Column: pone.0306525.s002.pdf-2-ITGA3

Genes (48): SERPING1, ERCC3, EVI2A, SCNN1A, PCOLCE, PIK3R5, ILK, PTPRM, RB1, HEG1, RRAS, CXCL13, PTPRB, BNC2, BRMS1, ADAM28, CXCL11, C1S, RORB, CYP1B1, JCAD, SEMA3E, KRT14, FSTL1, BAD, AKAP12, CUL1, TYMP, NCAM1, GJA5, ROCK2, VCAM1, ACVRL1, PDPN, WIPF1, SERPINH1, BMPR1B, USP39, CNOT10, IFNG, CTSL, NAA15, STAB1, SPARC, NME4, ICAM1, NOL7, EPAS1
Column: pone.0306525.s002.pdf-3-EDN1

Genes (49): CXADR, COL4A2, COL5A2, HK3, DHX16, LY96, SP1, FREM2, ITGA1, TGFBR2, SNAI3, CAVIN1, HSPG2, LAMC1, MYO1D, DPYSL3, IL6, KDM1A, CLDN3, ZFYVE16, RBL1, PPP2R1A, RBPJ, PDGFC, ADM2, TJP3, JUN, ABI3BP, BGN, CLEC2B, PLCG2, TNFSF12, COL3A1, ITGB4, NUBP1, VAV2, MMP13, SV2B, HOXA5, COG7, PPP1R16B, EMCN, TMPRSS6, LAMC2, MTMR14, IL15, NR3C1, FLI1, NFKB1
Column: pone.0306525.s002.pdf-4-PECAM1

Genes (49): HOXB13, PYCARD, EGFR, SYK, CTSK, ZC3H14, LTBP4, ESRP1, OAS1, ITGA6, PMP22, PLXDC1, ITGA2, GPATCH3, PTK6, COL18A1, SNAI1, PROM1, ITGB3, RGCC, CDH2, NRXN1, MYLK, TLK2, CALCRL, WNT5B, SYNE1, ITGA11, AP1M2, RBX1, ATP5IF1, CD36, ID2, SPDEF, VWA2, TNFRSF1A, NRXN3, MISP, PROK2, ITGB1, HDAC3, FBP1, HSPB1, PTX3, RTN4, GDF15, FGFR1, VAV3, IL13RA2
Column: pone.0306525.s002.pdf-5-TNXB

Genes (9): RAMP2, CREBBP, THY1, RUNX1, VWA1, EPHA1, TJP2, SRF, SLIT2
Column: pone.0306525.s002.pdf-6-CD46

Paper: PMC11326543
